Paper: PMC6196440
Gene lists read by software from the paper's tables and supplementary files (Rummagene). Names were converted to human gene symbols, whatever the organism studied; row order is not kept.

Column: 12964_2018_284_MOESM2_ESM.xlsx-DEGs_Up-Gene_Symbol
Caption: differentially expressed genes (DEGs) were identified (false discovery rate ≤ 0.01 and │FC ≥ **2**)  DEGs, and their GO and KEGG annotations. (XLSX 754 kb)
Genes (1653): ABCA10, ABCB4, ABCC11, ABCG1, ABHD15, ABI3, ABRACL, ABTB3, ACHE, ACKR1, ACOT4, ACOXL, ACP2, ACP3, ACP5, ACSL6, ACSM3, ACSS1, ACY3, ADA, ADA2, ADAM12, ADAM19, ADAM28, ADAM8, ADAMDEC1, ADCY7, ADD2, ADGRD2, ADGRG2, ADGRG5, ADGRV1, ADH1B, ADO, ADRA2B, ADRB3, AFF3, AGFG2, AGMAT, AHSP, AICDA, AIM2, AKAP19, AKR1A1, ALDH1L1, ALOX15B, ALOX5, ALOX5AP, ALPK2, ALPL, ALX1, AMN, AMOT, AMPD1, AMPD3, ANGPTL6, ANKH, ANKRD22, ANKRD44, ANKRD55, ANO9, ANTKMT, AP1G2, AP1S3, APBA3, APBB1IP, APOBEC3B, APOBEC3D, APOBEC3F, APOBEC3G, APOC1, APOC2, APOC3, APOE, APRT, AQP12B, AQP3, AQP5, ARHGAP25, ARHGAP26, ARHGAP30, ARHGAP45, ARHGAP9, ARHGEF11, ARHGEF18, ARID3A, ARL4C, ARL8A, ARMH1, ARRDC5, ARSA, ASB14, ASB16, ASCL2, ASPHD2, ASZ1, ATM, ATP1A4, ATP1B1, ATP6V0A4, ATP6V0E2, AURKA, AURKB, AXDND1, B3GNT3, BACH2, BAIAP2L1, BAIAP3, BAK1, BANK1, BASP1, BATF, BATF2, BCAS1, BCAS4, BCL11A, BCL11B, BCL2A1, BCL2L14, BDH1, BEND4, BEX1, BEX2, BEX5, BFSP2, BHLHE41, BICDL2, BID, BIK, BIN1, BIN2, BIRC3, BIRC5, BLK, BLM, BLNK, BMF, BMP2K, BMP7, BOLL, BRI3BP, BRSK2, BSPRY, BTK, BTLA, BUB1B, C11orf21, C16orf54, C1GALT1, C1QA, C1QB, C1QC, C1orf162, C1orf226, C2, C3AR1, C3orf52, C4A, C5orf15, C6orf132, C6orf15, CA2, CA8, CABLES2, CACNA1A, CACNA1I, CADM3, CALHM6, CALML3, CALML5, CAMK1D, CAMK4, CAMP, CAMSAP3, CAPG, CAPN12, CAPN6, CAPS, CARD11, CARD14, CARD9, CASP8, CASQ2, CBS, CCDC167, CCDC177, CCDC27, CCDC69, CCDC88B, CCDC88C, CCL13, CCL17, CCL19, CCL2, CCL21, CCL23, CCL28, CCL3, CCL4L1, CCL5, CCM2, CCNB2, CCNE1, CCNF, CCNI2, CCR1, CCR10, CCR2, CCR5, CCR6, CCR7, CD14, CD163L1, CD180, CD19, CD1A, CD1B, CD1C, CD1E, CD2, CD207, CD22, CD24, CD244, CD247, CD27, CD28, CD300A, CD300LD, CD300LF, CD300LG, CD33, CD37, CD38, CD3D, CD3E, CD3G, CD4, CD40, CD48, CD5, CD52, CD53, CD68, CD7, CD70, CD72, CD74, CD79A, CD79B, CD82, CD84, CD86, CD8A, CD8B, CD96, CDC20, CDC25B, CDC42SE2, CDC45, CDCA3, CDCA5, CDCA7, CDCA7L, CDCA8, CDCP1, CDH1, CDKL2, CDS1, CDV3, CEACAM1, CEACAM21, CEACAM6, CEBPA, CEL, CELA1, CELF2, CENPA, CENPM, CENPW, CERS4, CES5A, CETP, CFAP119, CFAP299, CFHR4, CFP, CHAF1A, CHCHD7, CHDH, CHEK1, CHGB, CHI3L1, CHI3L2, CHIA, CHIT1, CHMP4C, CHRNA1, CHRNA3, CHRNA6, CHST2, CHST4, CHST9, CIAO2A, CIBAR2, CIDEC, CIITA, CILP, CISH, CKS2, CLCN1, CLCN5, CLDN3, CLDN4, CLDN7, CLEC10A, CLEC2D, CLIC6, CLMB, CLPTM1L, CLVS1, CMTM7, CNN2, CNR2, COA1, COCH, COL15A1, COL17A1, COL22A1, COL28A1, COL6A6, COL9A2, COL9A3, COLGALT2, CORO1A, CORO2A, COTL1, COX10, COX19, CPA5, CPNE5, CPNE7, CR1, CR2, CRACR2B, CRISP2, CRISP3, CRTAM, CRYBA1, CSF2RA, CSK, CSN3, CSNK2A2, CST1, CST3, CST5, CST7, CSTA, CTLA4, CTSB, CTSC, CTSH, CTSS, CTSW, CUL1, CXCL14, CXCL17, CXCR3, CXCR4, CXCR5, CXCR6, CXorf65, CYB561A3, CYBA, CYBB, CYBC1, CYFIP2, CYP27A1, CYP27B1, CYP2C18, CYP2J2, CYTH1, CYTH4, CYTIP, DAPP1, DBI, DBP, DCANP1, DCC, DDX50, DEF6, DEF8, DEFB103B, DEGS2, DENND2D, DERL1, DERL3, DGAT2, DGKD, DHRS13, DHRS7, DHRS9, DKK2, DKK4, DLK1, DMBT1, DMRTC1, DNAAF10, DNAJB1, DNAJC4, DNAJC5B, DNASE1L1, DNM3, DNMT1, DNPH1, DOCK2, DOCK7, DOCK8, DOK2, DOK3, DPEP2, DPP4, DPP6, DPYS, DSC2, DSCAML1, DSP, DTNB, DTX1, DTX4, DUOX1, DUS2, DUSP2, DUSP4, E2F1, E2F2, E2F5, EAF2, EBI3, EDARADD, EDDM3B, EDN3, EDNRB, EDRF1, EEIG1, EFCAB5, EHMT1, EIF3CL, ELAPOR1, ELF3, ELF5, ELL3, EMILIN2, EN2, ENTPD6, EOMES, EPB41, EPB41L3, EPB41L4B, EPCAM, EPHA1, EPHB6, EPHX2, EPN3, EPS8L2, EPSTI1, ERAP1, ERBB3, ERMN, ESCO2, ESPL1, ESPNL, ESRP1, ESRRG, ETS1, ETV7, EVI2A, EVI2B, EVL, EXOC3L4, EZH2, EZR, F5, FAAH2, FAH, FAM110A, FAM117A, FAM151A, FAM167A, FAM171A1, FAM174B, FAM184A, FAM20A, FAM217A, FAM241B, FAM3B, FAM3D, FAM53B, FAM78A, FANCA, FANCD2, FBP1, FBXO16, FBXO2, FBXO41, FBXO6, FBXW7, FCAMR, FCER1A, FCER2, FCGR2B, FCHO1, FCMR, FCN3, FCRL1, FCRL3, FCRL5, FCRLA, FCRLB, FDCSP, FERMT3, FFAR3, FGD2, FGD3, FGF1, FGFR2, FGL1, FHIT, FKBP11, FLT3, FLVCR2, FMNL1, FMO1, FMO4, FMO5, FOLH1, FOLR1, FOLR2, FOXA1, FOXA3, FOXQ1, FPR3, FRAT1, FRAT2, FRMD4B, FSD1, FUCA1, FUT2, FUT3, FUT7, FXYD3, FYB1, FYB2, FZD3, G0S2, GABBR2, GAL3ST1, GALNT14, GALNT16, GALNT6, GAPT, GAS7, GAST, GATA3, GATM, GBP5, GCNT3, GCSAM, GDPD2, GFI1, GGA2, GGT6, GGTLC2, GHRL, GINS1, GINS2, GINS4, GJB2, GJB3, GJB5, GK5, GLDC, GLRX3, GLUL, GM2A, GMFG, GMIP, GNA15, GNG4, GNG7, GNGT2, GNLY, GP1BA, GPA33, GPNMB, GPR132, GPR160, GPR171, GPR174, GPR18, GPR183, GPR19, GPR39, GPR55, GPR65, GPSM3, GRAP, GRB7, GRHL1, GRIA4, GRIP1, GRK3, GRK6, GSTA5, GTSF1, GTSF1L, GYPC, GZMA, GZMB, GZMH, GZMK, GZMM, H1-2, H1-5, H2AC13, H2AC16, H2AC21, H2AC25, H2AC6, H2AC8, H2AX, H2BC11, H2BC12, H2BC18, H2BC5, H3C10, H3C12, H3C15, H3C3, H3C4, H3C8, H4C15, H4C16, H4C2, H4C3, H4C5, H4C6, H4C9, HASPIN, HAUS8, HAVCR2, HCAR3, HCK, HCLS1, HCST, HDHD3, HECTD4, HHATL, HIPK2, HJURP, HK3, HLA-DMA, HLA-DMB, HLA-DOA, HLA-DOB, HLA-DPA1, HLA-DPB1, HLA-DQB2, HLA-DRA, HM13, HMGA1, HMGCS2, HOMER2, HOOK1, HOPX, HOXA1, HOXC4, HOXD9, HP, HPCAL4, HPSE, HS3ST3A1, HSD17B2, HSF5, HSH2D, HSPA9, HTN3, HTR1A, HTR3A, HTR3C, HTRA4, HVCN1, HYCC1, ICA1, ICAM3, ICOS, ICOSLG, IDH2, IDO1, IFI30, IFITM1, IGDCC4, IGF2BP1, IGFLR1, IGSF1, IGSF11, IGSF6, IKBKE, IKZF1, IKZF2, IKZF3, IL10, IL10RA, IL12RB1, IL16, IL17RA, IL1R2, IL21, IL21R, IL2RA, IL2RB, IL2RG, IL32, IL36RN, IL40, IL4I1, IL4R, IL5RA, IL6R, IL7R, ILDR1, INPP5D, IPCEF1, IQGAP2, IRAG2, IRF1, IRF5, IRF7, IRF8, ISG20, ITGA4, ITGAD, ITGAL, ITGAM, ITGAX, ITGB2, ITGB7, ITK, ITM2A, ITM2C, ITPRIPL1, IZUMO4, JAK3, JAKMIP1, JAML, JCHAIN, JDP2, JMJD7, JPT1, JSRP1, KCNE3, KCNG1, KCNJ1, KCNJ10, KCNK10, KCNK12, KCNK13, KCNK6, KCNN4, KCNQ1, KCTD14, KDF1, KDM2B, KEL, KIAA0753, KIF19, KIF21A, KIF21B, KIF25, KIF2C, KIF5C, KIFC1, KIRREL3, KLHL14, KLHL6, KLK1, KLK10, KLRB1, KLRD1, KLRK1, KMO, KREMEN1, KRT14, KRT15, KRT19, KRT23, KRT5, KRT6B, KRT6C, KRT7, KRTAP13-1, KRTAP15-1, KRTAP5-4, KRTCAP3, LACRT, LAG3, LAIR1, LAMP3, LAMP5, LAMTOR1, LAPTM5, LARGE2, LAT, LAX1, LCK, LCN1, LCN2, LCNL1, LCP1, LCP2, LCT, LDLRAP1, LEF1, LFNG, LGALS2, LGALS9C, LGMN, LHB, LHFPL1, LIG1, LILRA4, LILRB1, LILRB4, LILRB5, LIMD1, LIMD2, LIME1, LIMK1, LINGO3, LLGL2, LMNB1, LMNTD2, LMO4, LPAR1, LPAR2, LPAR5, LPO, LPXN, LRG1, LRRC2, LRRC24, LRRC25, LRRC26, LRRC61, LRRC8D, LRRC8E, LRRK1, LRRK2, LSAMP, LSM6, LSP1, LSR, LTA, LTB, LTBP4, LTF, LY6G6C, LY86, LY9, LYN, LYZ, LZTS1, MAB21L4, MACROD2, MAD1L1, MAJIN, MAL, MAN2B1, MAP3K1, MAP3K14, MAP3K9, MAP4K1, MAP4K2, MAPK13, MARCHF3, MARCKSL1, MARCO, MARK2, MARVELD3, MAST1, MAST3, MATK, MB, MBP, MCCD1, MCF2L, MCM4, MCM5, MCOLN2, MCRIP2, MCTS2, MCUB, MDFIC, MED18, MEF2B, MEI1, MEIOC, MESP1, MFNG, MFSD2B, MFSD6L, MIA, MICB, MILR1, MINDY4B, MKI67, MLPH, MMP10, MMP12, MMP25, MMP3, MMP7, MMP9, MOB1A, MOB3A, MOXD1, MPDU1, MPEG1, MPV17L2, MRPL23, MRPS27, MS4A1, MS4A4A, MS4A6A, MSLN, MSMB, MSX2, MTF1, MTMR1, MUC15, MUC16, MUC7, MUCL3, MXD3, MYB, MYBL2, MYCL, MYH14, MYH3, MYH7B, MYO1F, MYO1G, NAALADL2, NAGK, NAPSA, NAT2, NCAM1, NCAPD2, NCAPH, NCF2, NCF4, NCKAP1L, NCKIPSD, NCMAP, NCR3LG1, NDE1, NDUFA2, NDUFAF8, NDUFC1, NECTIN4, NEDD4L, NEIL1, NEK8, NELL2, NETO1, NFAM1, NFKBIE, NHERF1, NIBAN3, NIN, NIPAL4, NKG7, NKX1-2, NKX2-2, NKX2-4, NKX2-5, NLGN4Y, NLRC3, NLRC5, NLRP14, NLRP4, NLRP7, NMS, NMU, NOS2, NPHS1, NPL, NPPC, NRG2, NRTN, NTM, NUGGC, NUP210, NXPE3, OAS1, OCM, ODAM, OOSP1, OPRPN, OR10H2, OR11H6, OR13A1, OR1M1, OR2G2, OR4B1, OR4D2, OR4D6, OR4X1, OR5AN1, OR6C70, OR6P1, OR8B8, OR8U3, ORAI1, ORAI2, ORC6, ORM2, ORMDL3, OTP, OTUB2, OVOL1, OVOL2, P2RX4, P2RX5, P2RX7, P2RY10, P2RY6, P2RY8, PABPC1, PABPC3, PACSIN1, PADI2, PAFAH1B3, PAG1, PAGE5, PAIP2B, PAK1, PANX2, PAPLN, PARVG, PASK, PATL2, PATZ1, PAX6, PBX4, PCBP3, PCDHGC3, PCED1B, PCK2, PCNX2, PDCD1, PDE3B, PDE6B, PDE6G, PDE7A, PDIA3, PDPN, PDZK1IP1, PEBP4, PGBD5, PGCKA1, PI3, PIAS2, PIF1, PIGR, PIK3AP1, PIK3CD, PIK3CG, PIK3IP1, PIK3R5, PIM2, PIP, PIP4K2A, PIP5K1B, PITPNC1, PKD2L1, PKHD1L1, PKMYT1, PKP2, PLA1A, PLA2G2A, PLA2G2D, PLA2G7, PLAAT1, PLAAT4, PLAC8L1, PLAG1, PLCB2, PLD4, PLD6, PLEK, PLEKHF1, PLEKHG4B, PLEKHO1, PLEKHS1, PLIN5, PLPP2, PLPP5, PM20D1, PNKD, PNOC, POLD4, POLDIP2, POMC, PON3, POU2AF1, POU2F2, POU4F1, PPFIBP2, PPIF, PPM1K, PPP1CA, PPP1R12B, PPP1R1A, PPP1R1B, PPP1R7, PPP2R2C, PPP6R1, PRADC1, PRB4, PRDM15, PREX1, PRF1, PRKCB, PRKCD, PRKCQ, PROC, PROM2, PRPF19, PRR13, PRR15L, PRR23A, PRR27, PRR4, PRR5-ARHGAP8, PRRG4, PRSS16, PRSS8, PSD4, PSMA8, PSMB10, PSMB9, PSME2, PSME4, PSTPIP1, PTAFR, PTCRA, PTGDS, PTPN18, PTPN22, PTPN6, PTPN7, PTPRCAP, PTPRF, PTPRJ, PTPRN2, PTPRO, PTTG1, PYCARD, PYHIN1, QPCT, QRFPR, RAB11FIP1, RAB11FIP4, RAB20, RAB25, RAB33A, RAB37, RAB42, RAB4B, RAC2, RAD51, RAD51B, RALGDS, RALGPS2, RAMP3, RAP1GAP, RAPGEF6, RARRES1, RASAL1, RASAL3, RASEF, RASGEF1A, RASGRP1, RASSF2, RASSF4, RASSF5, RASSF6, RBBP8NL, RBM33, RBM38, RBM47, RBP1, RBP5, RC3H1, RCC1, RCC2, RCSD1, REG4, RELB, RGL4, RGPD1, RGS10, RGS13, RGS14, RGS19, RGS9, RHBDF2, RHCG, RHOBTB2, RHOF, RHOH, RHPN2, RIMBP3, RINL, RIPOR2, RLN2, RNASE6, RNASET2, RNF125, RNF157, RNF44, RNFT2, ROPN1, RORC, RPL36, RPL9, RPS6KA1, RPSA, RRAGD, RRM2, RTKN2, RTL8A, RTN4IP1, RUBCNL, RUNX2, RUNX3, S100A14, S100A9, S1PR2, S1PR4, SAA1, SAA2, SAA4, SACK1H, SAMD3, SAMSN1, SAPCD2, SARDH, SASH3, SATB1, SBK1, SCARB1, SCGB1D1, SCGB1D2, SCGB2A1, SCGB2A2, SCIMP, SCML4, SCNN1A, SCT, SDC1, SDCBP, SDK2, SDR16C5, SEC11C, SEC23B, SEC24A, SEL1L3, SELENOI, SELL, SELP, SELPLG, SEMA4A, SEMA4D, SEPTIN1, SERINC2, SERINC5, SERPINA1, SERPINA3, SERPINA5, SERPINA9, SERPINB1, SERPINB9, SFI1, SFRP1, SFTA2, SFXN1, SGPL1, SH2B2, SH2D1A, SH2D3A, SH3TC1, SH3TC2, SHANK2, SHISAL2A, SHMT1, SHMT2, SIDT1, SIGIRR, SIGLEC10, SIGLEC14, SIGLEC15, SIGLEC7, SIGLEC8, SIPA1, SIRPA, SIRPG, SIT1, SIX3, SKA1, SKA3, SKAP1, SLA, SLA2, SLAMF1, SLAMF6, SLAMF7, SLAMF8, SLC12A8, SLC13A2, SLC14A1, SLC15A2, SLC15A3, SLC16A10, SLC16A9, SLC17A9, SLC19A1, SLC1A5, SLC22A23, SLC22A24, SLC24A4, SLC25A19, SLC25A45, SLC25A53, SLC27A2, SLC2A5, SLC2A6, SLC30A1, SLC31A2, SLC34A1, SLC34A2, SLC35F3, SLC38A1, SLC38A10, SLC38A5, SLC39A4, SLC39A5, SLC39A8, SLC44A4, SLC4A11, SLC4A8, SLC52A3, SLC5A1, SLC5A5, SLC5A8, SLC6A14, SLC6A20, SLC7A3, SLC7A7, SLC9A9, SLCO1C1, SLPI, SMAGP, SMAP2, SMCO4, SMCR8, SMPD3, SMPDL3B, SMR3B, SNAI3, SNN, SNX20, SNX21, SNX22, SNX29, SNX5, SNX8, SOCS1, SORL1, SOSTDC1, SOWAHD, SOX10, SP110, SP140, SP5, SPAG16, SPAG4, SPAG5, SPCS2, SPDEF, SPG7, SPI1, SPIB, SPIC, SPINK2, SPINT1, SPINT2, SPMIP10, SPNS3, SPOCK2, SPR, SPTBN2, SREBF1, SSR4, ST14, ST3GAL1, ST3GAL5, ST6GAL1, ST8SIA4, STAP2, STAR, STARD10, STARD5, STAT1, STAT4, STATH, STEAP3, STK10, STK17B, STK26, STK39, STK4, STMN1, STXBP2, STXBP6, STYXL1, SULT1A1, SULT2B1, SUSD3, SUSD4, SYK, SYNGR3, SYNRG, SYT7, SYTL1, SYTL3, SYVN1, TACC3, TACSTD2, TAFA3, TAGAP, TAPBPL, TARP, TAS2R4, TASL, TASOR2, TBC1D22A, TBC1D3C, TBC1D7, TBX21, TBXAS1, TC2N, TCEAL2, TCF7, TCL1A, TCL1B, TCN1, TCP11, TDO2, TDP1, TENT5C, TEP1, TESC, TESPA1, TF, TFAP2C, TFEB, TFEC, THBS4, THEMIS, THEMIS2, THNSL2, THSD7B, TIAM1, TIFAB, TIGIT, TIMD4, TIMELESS, TIPE2, TIPRL, TJP3, TK1, TLCD1, TLR10, TLR2, TLR6, TLR7, TLR8, TLR9, TLX2, TM7SF2, TMC6, TMC8, TMEM102, TMEM106B, TMEM125, TMEM131L, TMEM154, TMEM156, TMEM163, TMEM165, TMEM176A, TMEM176B, TMEM200C, TMEM213, TMEM229B, TMEM231, TMEM243, TMEM250, TMEM268, TMEM37, TMEM61, TMEM63A, TMEM71, TMIGD2, TMPRSS11F, TMPRSS13, TMPRSS2, TMPRSS3, TNF, TNFAIP2, TNFAIP8, TNFRSF13B, TNFRSF13C, TNFRSF14, TNFRSF17, TNFRSF8, TNFRSF9, TNFSF13, TNFSF4, TNFSF8, TNIK, TNNI2, TOR2A, TOR3A, TPD52, TPD52L1, TPST2, TRABD, TRABD2A, TRAF1, TRAF3, TRAF3IP3, TRAF4, TRANK1, TRAPPC6A, TRAT1, TREM2, TREML1, TREML2, TRIM14, TRIM29, TRIM36, TROAP, TRPV4, TRPV6, TSC22D4, TSHR, TSPAN10, TSPAN13, TSPAN31, TSPAN32, TSPAN33, TSPAN5, TTC22, TTC24, TTC39A, TTC39C, TTC9, TTYH3, TUBA4A, TUBB2B, TVP23A, TXK, TXNDC11, TYMP, TYROBP, UBASH3A, UBD, UBE2C, UBE2J1, UCP2, UGCG, UGT2B28, UGT8, UMPS, UNC13D, UNC93B1, UNKL, VAMP8, VANGL2, VAV1, VDR, VGLL1, VNN2, VPREB1, VPREB3, VRTN, VSIG1, VSTM2L, VTCN1, VWA5A, WDFY4, WFDC2, WFIKKN2, WIPF1, WNK1, WNT2, WNT5A, WNT5B, WTAP, WWC1, XBP1, XCL2, XDH, YAE1, YDJC, ZBED2, ZBP1, ZBTB24, ZBTB32, ZC3H12D, ZCCHC12, ZDHHC12, ZDHHC5, ZFAT, ZG16B, ZIC4, ZKSCAN7, ZNF101, ZNF296, ZNF500, ZNF585B, ZNF667, ZNF710, ZNF714, ZNF750, ZNF831, ZNF837, ZSCAN10, ZSCAN30, ZWINT

Column: 12964_2018_284_MOESM2_ESM.xlsx-DEGs_Down-Gene_Symbol
Caption: differentially expressed genes (DEGs) were identified (false discovery rate ≤ 0.01 and │FC ≥ **2**)  DEGs, and their GO and KEGG annotations. (XLSX 754 kb)
Genes (1986): A2M, AASS, ABCA8, ABCB8, ABCC4, ABCC9, ABCG2, ABI2, ABL2, ABLIM3, ACACB, ACAN, ACBD5, ACBD7, ACHE, ACKR3, ACOX2, ACP7, ACSL3, ACTA2, ACTG2, ACTL6A, ACTN1, ACTN2, ACTN4, ADAM15, ADAM9, ADAMTS1, ADAMTS18, ADAMTS2, ADAMTS4, ADAMTS5, ADAMTS6, ADAMTS9, ADAP1, ADARB1, ADCY1, ADCY4, ADCY5, ADCY6, ADCY9, ADGRA2, ADGRA3, ADGRB3, ADGRE1, ADGRF4, ADGRF5, ADGRG1, ADGRL2, ADGRL3, ADGRL4, ADH5, ADIRF, AEBP1, AEBP2, AFAP1, AFAP1L1, AFAP1L2, AFF4, AGMO, AGPAT1, AGPAT4, AGRN, AGT, AHNAK, AHNAK2, AHR, AHRR, AIF1L, AIMP1, AJAP1, AK1, AK5, AKAP12, AKAP3, AKNAD1, AKR1C1, AKR1C2, AKR1C3, AKR1E2, AKT3, AKTIP, ALAS2, ALDH1A2, ALDH1B1, ALDH1L2, ALDH3A1, ALDH7A1, ALDOC, ALLC, ALPK3, ALS2, ALX3, AMOTL2, ANGEL2, ANGPT1, ANGPT2, ANGPTL2, ANGPTL4, ANGPTL5, ANK3, ANKMY2, ANKRD28, ANKRD34C, ANKRD50, ANO2, ANO3, ANO6, ANOS1, ANTXR1, ANXA1, ANXA2, AOC3, AOPEP, APBB2, APC, APLN, APLP1, APOL3, APOLD1, APP, AQP1, ARAP3, ARHGAP10, ARHGAP12, ARHGAP20, ARHGAP21, ARHGAP23, ARHGAP29, ARHGAP31, ARHGAP42, ARHGAP5, ARHGAP6, ARHGEF10, ARHGEF12, ARHGEF15, ARHGEF17, ARHGEF25, ARHGEF26, ARHGEF33, ARHGEF4, ARHGEF9, ARIH1, ARL13B, ARL5B, ARL6IP1, ARL8B, ARLN, ARMC8, ARMCX1, ARMCX2, ARSJ, ARSK, ART4, ARTN, ARVCF, ASAP1, ASAP2, ASB15, ASB9, ASGR1, ASPA, ASPH, ASPN, ASXL3, ATF3, ATL1, ATN1, ATOH8, ATOSA, ATP12A, ATP1A2, ATP2A2, ATP2B3, ATP2B4, ATP2C1, ATP4B, ATP5PF, ATP6AP2, ATP6V1B1, ATP6V1E1, ATP7B, ATP8B1, ATP9A, AXL, B3GALNT1, B3GALNT2, B3GNT5, B4GALNT1, B4GALT2, B4GALT5, BACE1, BACH1, BAG2, BAG3, BBOF1, BBS1, BBS2, BBS7, BCAM, BCAP29, BCAR1, BCL6B, BCL7C, BDKRB2, BEND2, BEND6, BEX3, BFSP1, BGN, BHLHE40, BLOC1S6, BLZF1, BMERB1, BMP1, BMP2, BMP4, BMPR1B, BMPR2, BMX, BNIP3L, BPGM, BRINP3, BRMS1L, BST2, BTBD1, BTBD3, BTBD7, C10orf105, C14orf132, C17orf58, C18orf54, C1QTNF2, C1QTNF7, C1orf198, C1orf21, C1orf226, C20orf173, C2CD4B, C3orf38, C5, C5orf24, C7orf25, C8orf48, CA5B, CAB39L, CABCOCO1, CABP1, CACNA1C, CACNA1H, CACNB1, CACNB2, CACNB3, CALCRL, CALD1, CALHM2, CALHM5, CALM1, CALU, CAMSAP2, CAP2, CAPN2, CAPN5, CAPN6, CAPS2, CARD10, CARMIL1, CASKIN2, CASP12, CAST, CATSPERT, CATSPERZ, CAV1, CAV2, CAVIN1, CAVIN2, CAVIN3, CBX1, CC2D2A, CCBE1, CCDC146, CCDC190, CCDC3, CCDC47, CCDC50, CCDC62, CCDC81, CCDC88A, CCL1, CCL16, CCL8, CCM2L, CCN1, CCN2, CCN5, CCND1, CCND2, CCNL1, CCSER2, CD200, CD248, CD276, CD34, CD55, CD58, CD99L2, CDA, CDC14A, CDC14B, CDC42BPA, CDC42BPB, CDC50A, CDH11, CDH13, CDH16, CDH5, CDH6, CDK17, CDKN1A, CDO1, CDR2L, CEP112, CEP126, CEP162, CEP170B, CEP68, CERCAM, CERS6, CES1, CETN2, CFAP300, CFAP36, CFAP97, CFH, CFI, CFL2, CGRRF1, CHMP5, CHN1, CHRD, CHST1, CHST3, CHSY1, CHSY3, CHURC1, CIAO2B, CIBAR1, CILK1, CIMAP1C, CKB, CLBA1, CLDN14, CLDN5, CLDND1, CLEC11A, CLEC14A, CLEC2L, CLEC3B, CLIC4, CLIC5, CLK1, CLYBL, CMBL, CNN1, CNN3, CNNM2, CNTLN, CNTNAP1, COBLL1, COG6, COL10A1, COL11A1, COL13A1, COL14A1, COL16A1, COL18A1, COL1A1, COL21A1, COL27A1, COL4A1, COL4A2, COL4A5, COL4A6, COL5A1, COL5A2, COL5A3, COL6A1, COL8A1, COMP, COPS8, COPZ2, CORIN, CORO1C, CORO6, COX11, COX20, COX4I2, COXFA4L2, CPA3, CPE, CPED1, CPLANE1, CPLX1, CPNE2, CPNE4, CPNE8, CPNE9, CPO, CPT1C, CPXM2, CRABP1, CREM, CRHBP, CRIM1, CRIP2, CRISPLD1, CRISPLD2, CRK, CRLF1, CRTAC1, CRTAP, CRY1, CSDE1, CSGALNACT1, CSPG4, CSRNP1, CSRNP2, CSRP1, CSRP2, CTBP2, CTDSPL, CTNNA1, CTSG, CTTN, CTTNBP2NL, CUBN, CWC22, CXCL2, CXCL8, CYB5D2, CYB5R3, CYBRD1, CYP19A1, CYP26B1, CYP2U1, CYP4X1, CYS1, CYTH3, CYYR1, DAAM2, DAB2IP, DACH1, DACT1, DBN1, DBNDD2, DCAF16, DCAF5, DCLK2, DCTN6, DCUN1D5, DDAH1, DDIT4, DDIT4L, DDX1, DDX47, DDX5, DDX59, DEFB119, DENND2A, DENND2B, DENND5A, DEPP1, DES, DESI2, DGKB, DGKI, DHH, DIO2, DIO3, DIP2C, DIPK1B, DIPK2A, DIPK2B, DISP1, DIXDC1, DKK3, DLC1, DLG5, DLX5, DMD, DMPK, DMWD, DNAAF1, DNAAF4, DNAI4, DNAJB4, DNAJB5, DNAJC13, DNAJC17, DNAJC27, DNAJC6, DNAL1, DNM1L, DOCK1, DOCK4, DOCK6, DOCK9, DOK4, DOK6, DPH6, DPYD, DRD4, DSE, DSEL, DST, DSTN, DTNA, DUSP15, DYNC1I1, DYNC1LI2, DYNC2H1, DYNC2LI1, DYNLT3, DYSF, DZIP1, EBF1, EBF2, ECE1, ECM1, ECM2, ECPAS, ECSCR, EDIL3, EDN1, EDNRA, EFEMP1, EFEMP2, EFHC1, EFHD1, EFNA1, EFNB2, EGFL7, EGFL8, EGLN1, EHBP1, EHD2, EID1, ELANE, ELAVL2, ELN, ELOVL4, EMCN, EML1, EMP1, EMP2, EMX2, ENAH, ENDOD1, ENG, ENPEP, ENSA, ENTREP1, EOGT, EPAS1, EPB41L4A, EPB41L5, EPDR1, EPHA3, EPHA4, EPHB4, EPHX3, EPHX4, EPN2, EPS15, EPS8, ERG, ERI2, ERRFI1, ESAM, ESYT2, ESYT3, ETNPPL, ETS2, ETV4, EVI5, EXOC1, EXT1, EXTL2, EYA1, EYA4, F10, F2R, F2RL3, FABP3, FABP4, FADS1, FADS3, FAIM, FAM110B, FAM114A1, FAM124B, FAM131A, FAM135A, FAM13C, FAM162B, FAM177A1, FAM180B, FAM229B, FAM241A, FAM3C, FAM8A1, FAP, FAT1, FAT4, FBLIM1, FBLN2, FBN1, FBXL13, FBXL2, FBXL3, FBXL7, FBXO22, FBXO3, FBXO34, FER, FER1L6, FERMT2, FEZ1, FEZ2, FGD1, FGD5, FGF16, FGF18, FGF2, FGF7, FGFR1, FGFR1OP2, FGFR3, FGL2, FHIP2A, FHL1, FHL2, FHL5, FIGN, FIGNL1, FILIP1, FILIP1L, FKBP10, FKBP14, FKBP7, FLNA, FLNB, FLNC, FLRT2, FLT1, FLYWCH1, FMNL2, FMOD, FN1, FNBP1L, FNDC3B, FNIP2, FOSB, FOSL2, FOXC2, FOXD1, FOXF2, FOXL1, FOXS1, FREM3, FRMD3, FRMD4A, FRY, FRZB, FST, FSTL1, FSTL3, FXYD1, FZD1, FZD4, FZD6, FZD8, GABBR1, GABPA, GABPB1, GABRD, GADD45A, GALNT15, GALNT17, GALNT4, GARIN4, GARRE1, GAS2L1, GASK1A, GASK1B, GATA2, GATA6, GBE1, GDF15, GDF6, GDNF, GEM, GET1, GFOD1, GGT5, GHR, GHSR, GINM1, GIPC3, GJA1, GJA4, GJA5, GJC1, GLDN, GLI1, GLI2, GLIPR1L2, GLIS3, GLO1, GLT8D2, GLYATL2, GNAI1, GNAO1, GNB4, GNG11, GNG12, GOLGA6L9, GOLGA7, GOLM1, GOLM2, GORAB, GPAA1, GPC1, GPC6, GPIHBP1, GPM6A, GPM6B, GPR137C, GPR146, GPR161, GPR162, GPR176, GPR20, GPR21, GPR88, GPRASP2, GPRASP3, GPSM1, GPX3, GPX8, GRAPL, GRB10, GRB14, GREM2, GRHL3, GRIK2, GRIN2A, GRK4, GRK5, GSDME, GSTM3, GSTM5, GTF2H5, GTF2I, GUCY1A1, GUCY1A2, GUCY1B1, GULP1, H1-0, H2AJ, HABP4, HACD1, HACE1, HAPLN1, HBA1, HBA2, HBEGF, HBG1, HBM, HCFC1R1, HDGFL3, HECTD2, HECW2, HEPH, HES4, HES5, HEXIM1, HEY1, HEYL, HGF, HHIP, HIF1A, HIF3A, HIP1, HIPK3, HMCN1, HMGA2, HNMT, HNRNPA0, HOGA1, HOMER1, HOXD8, HPD, HRCT1, HRH1, HSD17B12, HSF2BP, HSPA12A, HSPA12B, HSPA2, HSPA5, HSPB1, HSPB2, HSPB7, HTR2A, HTR4, HTRA1, HYAL1, HYAL2, ID4, IER3, IER3IP1, IFI44, IFI44L, IFI6, IFIT1, IFIT3, IFITM2, IFITM3, IFRD1, IFT38, IFT57, IFT80, IFTAP, IGF1R, IGFBP2, IGFBP3, IGFBP4, IGFBP5, IGFBP6, IGFBP7, IGFL2, IGIP, IK, IKBIP, IL17D, IMPACT, ING3, INHBA, INKA2, INPP1, INPP4B, INPP5A, INSIG2, INTU, IPO11, IPO5, IQGAP1, IRAG1, IRAK2, IRF6, ISYNA1, ITFG1, ITGA1, ITGA10, ITGA11, ITGA3, ITGA5, ITGA6, ITGA7, ITGA8, ITGAV, ITGB1, ITGB1BP1, ITGB4, ITGB5, ITGBL1, ITIH3, ITIH5, ITPR1, ITPRID2, ITPRIPL2, ITSN1, JAG1, JAG2, JAKMIP3, JCAD, JPH1, JPH2, JUNB, JUP, KALRN, KANK1, KANK2, KANK3, KATNAL1, KATNBL1, KAZALD1, KAZN, KCMF1, KCNA5, KCNAB1, KCNB1, KCNE2, KCNE4, KCNJ2, KCNK2, KCNK3, KCNN2, KCNT2, KCTD10, KCTD12, KCTD15, KCTD3, KDR, KDSR, KIAA0753, KIAA1549, KIAA1671, KIDINS220, KIF13A, KIF19, KIF1B, KIF26A, KIF5B, KIF7, KIFAP3, KIFC3, KITLG, KLC1, KLF11, KLF3, KLF4, KLF7, KLF9, KLHL13, KLHL20, KLHL30, KLHL42, KLHL7, KLHL9, KPNB1, KRABD4, KRTAP4-3, LAMA2, LAMA3, LAMA4, LAMA5, LAMB1, LAMB2, LAMC1, LAMP2, LANCL1, LARP1B, LARP6, LATS2, LCAT, LCLAT1, LCN6, LDB2, LDB3, LDLR, LEFTY2, LEPR, LEPROT, LGALS1, LGALS8, LGALSL, LGI2, LGI4, LHFPL4, LIMCH1, LIMS2, LINGO1, LIPT2, LMCD1, LMNA, LMO1, LMO3, LMO7, LMOD3, LNP1, LOC100129098, LOX, LOXL2, LPCAT2, LPGAT1, LPIN3, LPP, LRCH2, LRFN4, LRP1, LRP11, LRP12, LRP4, LRRC17, LRRC32, LRRC49, LRRC4B, LRRC58, LRRC70, LRRC8A, LRRFIP1, LTBP1, LTBP2, LTC4S, LTN1, LUM, LUZP1, LUZP2, LY6H, LYNX1, LZTR1, MACF1, MAFF, MAFK, MAGED2, MAGI1, MAGI2, MALL, MAMDC2, MAMLD1, MAOB, MAP1A, MAP1B, MAP2, MAP3K11, MAP3K20, MAP3K7CL, MAP4, MAP4K3, MAP4K5, MAP7D3, MAPK10, MAPK3, MAPK9, MAPRE2, MARCHF7, MARK1, MAST4, MBTPS2, MCAM, MCC, MCTP1, MCU, ME1, ME3, MECOM, MEDAG, MEF2A, MEGF9, MEOX2, MET, MFAP3L, MFAP4, MFAP5, MFRP, MGAM, MGST3, MICAL2, MICU3, MID1, MID2, MINDY2, MINDY4, MINPP1, MIOX, MKRN3, MKX, MLF1, MMP15, MMP19, MMP2, MMP28, MMRN1, MMRN2, MN1, MNAT1, MNS1, MOCS1, MOG, MORF4L1, MORF4L2, MPDZ, MPL, MPP3, MPRIP, MRC2, MRGPRF, MRPS18C, MRPS6, MRTFB, MS4A2, MSRB3, MST1, MT1A, MT1E, MT1M, MT1X, MT2A, MTARC2, MTFR1, MTHFD1L, MTMR11, MTMR6, MTMR9, MTR, MTRF1L, MTSS2, MTURN, MTUS1, MUSTN1, MXRA7, MXRA8, MYADM, MYC, MYCT1, MYEF2, MYH10, MYH11, MYL10, MYL6, MYL9, MYLK, MYO10, MYO15B, MYO1B, MYO1C, MYO1D, MYO5C, MYO6, MYOCD, MYOF, MYOM1, MYOZ1, MYOZ3, MYRIP, NAB1, NACAD, NALCN, NALF1, NAMPT, NANOS2, NAP1L1, NAP1L3, NAP1L5, NAV1, NAV2, NBL1, NBR1, NCKAP1, NCS1, NDFIP1, NDRG1, NEBL, NEDD9, NEK7, NELL1, NEO1, NES, NETO2, NEURL1B, NEUROD6, NEXN, NF1, NFASC, NFAT5, NFATC4, NFE2L2, NFIA, NFIB, NFIL3, NGEF, NGF, NHERF4, NHS, NHSL1, NIBAN2, NID1, NIPSNAP2, NKX2-3, NLGN1, NMD3, NME7, NMNAT2, NNMT, NOL3, NOS1AP, NOS3, NOTCH3, NOTCH4, NPAS1, NPHP1, NPHP3, NPNT, NPR1, NPR3, NPTN, NPY1R, NPY5R, NR1H2, NR1H4, NR2C1, NR2F1, NR2F2, NR3C1, NR4A1, NR4A2, NR4A3, NR5A2, NRARP, NRBP2, NREP, NRGN, NRP1, NSRP1, NT5E, NTAN1, NTF3, NTN4, NTRK2, NTRK3, NUAK1, NUBPL, NUCKS1, NUDT4B, NUMBL, NXPH3, NYNRIN, OCRL, ODAD3, OGN, OLFM1, OLFML2A, OMD, OPCML, OPHN1, OR1I1, OR1N2, OR4D9, OR4K2, OSBPL5, OSBPL6, OSMR, P3H2, P3H3, P4HA1, P4HA2, PABIR1, PABPC4L, PALLD, PALM2AKAP2, PALMD, PAM, PANK1, PAPPA, PAQR5, PARD6G, PARVA, PAWR, PAXBP1, PCDH12, PCDH17, PCDH19, PCDH7, PCDH9, PCDHA3, PCDHB10, PCDHB14, PCDHB15, PCDHB16, PCDHB2, PCDHB3, PCDHB4, PCDHB7, PCDHB8, PCGF2, PCGF6, PCM1, PCYOX1, PDCD6IP, PDCD7, PDCL, PDE1A, PDE1C, PDE3A, PDE4C, PDE4D, PDE5A, PDE8A, PDE8B, PDGFA, PDGFB, PDGFD, PDGFRB, PDK4, PDLIM2, PDLIM3, PDLIM4, PDLIM5, PDLIM7, PDZD4, PDZRN4, PEAK1, PEAR1, PEG3, PELI2, PELO, PER1, PFN2, PGAM2, PGAP1, PGM2, PGM2L1, PGM5, PGRMC1, PHLDA2, PHLDB2, PHYHIP, PICALM, PID1, PIGK, PIK3C2A, PIP5K1C, PIR, PITPNM3, PITX2, PKD2, PKDCC, PKHD1, PKN3, PLA2G12A, PLA2G4A, PLAC9, PLAT, PLAU, PLAUR, PLCB4, PLCL1, PLEC, PLEKHA1, PLEKHA4, PLEKHA6, PLEKHG2, PLEKHH2, PLK2, PLN, PLOD2, PLPP1, PLPPR2, PLPPR4, PLS3, PLSCR4, PLXDC2, PLXNA2, PLXNB1, PMP22, PNMA2, PNP, PNPLA8, PODXL, POFUT1, POGLUT3, POLI, POLK, PON2, POPDC1, POSTN, POU2F3, POU6F1, PPDPFL, PPFIA2, PPFIBP1, PPIC, PPM1N, PPP1R12A, PPP1R12B, PPP1R15A, PPP1R3B, PPP1R3C, PPP2R3A, PPP6R3, PRDM10, PRDM16, PRDM6, PRELID2, PRELP, PREPL, PRICKLE2, PRKAA1, PRKAA2, PRKAB2, PRKAG2, PRKD1, PRKN, PRM2, PRMT9, PRND, PROCR, PROS1, PRR16, PRRG1, PRRT2, PRRX1, PRSS23, PRSS35, PRTFDC1, PRUNE2, PRXL2A, PSIP1, PTBP2, PTCHD4, PTEN, PTGIR, PTGIS, PTGR1, PTGS2, PTH1R, PTK2, PTMS, PTN, PTP4A1, PTPDC1, PTPN12, PTPN13, PTPN14, PTPN21, PTPRB, PTPRC, PTPRD, PTPRG, PTPRM, PTPRR, PTPRZ1, PTX3, PUM2, PURB, PUS7, PVR, PXDC1, PXDN, PYGM, QKI, RAB11A, RAB23, RAB31, RAB34, RAB6C, RABGAP1, RAC1, RAD50, RAD9B, RADIL, RAET1E, RAI14, RALB, RALGAPA1, RAMP2, RANBP2, RANBP3L, RANBP9, RAPGEF3, RAPGEF4, RAPGEF5, RAPH1, RASGEF1C, RASIP1, RASL11B, RASL12, RASSF8, RBFOX2, RBM20, RBM44, RBMS2, RBMS3, RBPMS, RBPMS2, RCAN1, RCAN2, RCN2, RECQL, REDIC1, REEP1, RERG, RERGL, RETREG1, REV3L, RFK, RFTN2, RFX2, RGL3, RGS11, RGS2, RGS4, RGS5, RGS7BP, RHBDF1, RHOB, RHOBTB1, RHOC, RHOJ, RIC8B, RIGI, RILPL1, RIMKLB, RIT1, RLIM, RMDN2, RMND5A, RNF11, RNF112, RNF152, RNF169, RNF180, RNF182, ROBO2, ROBO4, ROCK1, ROCK2, ROM1, ROR1, RORA, RP9, RPA1, RPE, RPGR, RPH3AL, RPRML, RPS19, RRAD, RRAS, RSL24D1, RSPO1, RSU1, RTL8B, RTL8C, RUFY2, RUNDC3B, RUNX1T1, RUSC1, RUSC2, RYK, RYR3, S100A10, S100A16, S100A3, SACS, SAMD5, SANBR, SAP18, SAP30, SAR1A, SASH1, SCARA3, SCARF1, SCARF2, SCD5, SCG2, SCHIP1, SCML1, SCN11A, SCN4B, SCOC, SCP2, SCRG1, SCRN3, SDC2, SEC23A, SELENON, SELENOW, SEMA3C, SEMA3F, SEMA3G, SEMA5B, SEMA6C, SEMA6D, SENP6, SEPTIN10, SEPTIN11, SEPTIN4, SEPTIN5, SEPTIN7, SEPTIN8, SERINC1, SERPINE1, SERPINH1, SERPINI1, SESTD1, SETBP1, SETD7, SETMAR, SFXN3, SGCA, SGCB, SGCD, SGCE, SGIP1, SGMS2, SH2D1B, SH3D19, SH3GLB1, SH3PXD2A, SH3PXD2B, SH3RF2, SH3RF3, SHANK3, SHE, SHISA4, SHLD2, SHOX2, SHROOM4, SKA2, SKP1, SLC12A4, SLC16A14, SLC20A2, SLC22A4, SLC24A3, SLC25A13, SLC25A25, SLC25A36, SLC25A4, SLC29A1, SLC2A4, SLC2A5, SLC30A9, SLC35A3, SLC35E4, SLC35G2, SLC38A2, SLC39A10, SLC39A14, SLC44A1, SLC44A5, SLC48A1, SLC4A2, SLC5A3, SLC6A1, SLC6A6, SLC6A8, SLC71A1, SLC7A11, SLC7A2, SLC9B2, SLCO3A1, SLIT2, SLIT3, SLITRK4, SLK, SLMAP, SMAD1, SMAD2, SMAD5, SMAD6, SMAD7, SMARCA1, SMARCD3, SMARCE1, SMC2, SMC6, SMCO3, SMOC1, SMOC2, SMTN, SMURF1, SNAI1, SNAI2, SNCAIP, SNED1, SNRK, SNTA1, SNTB2, SNX12, SNX7, SOCS2, SOCS3, SOCS5, SOCS6, SOD3, SORBS1, SORBS2, SORBS3, SORT1, SOX13, SOX17, SOX18, SOX4, SOX6, SOX7, SPAG9, SPARCL1, SPART, SPATA7, SPATS2L, SPECC1L, SPEG, SPHKAP, SPIRE1, SPP2, SPRED1, SPRY1, SPRY2, SPRY4, SPTAN1, SPTB, SPTBN1, SPTSSB, SRI, SRP14, SRPX, SRRM3, SRSF6, SSC5D, SSH1, SSTR1, ST13, ST6GAL2, STAB1, STAB2, STAG1, STARD13, STARD9, STBD1, STEAP2, STEAP4, STK38L, STOM, STRN3, STS, STX2, STXBP1, SUCLA2, SUGT1, SULF1, SULT1C4, SUPT7L, SUSD2, SUSD5, SYDE1, SYNC, SYNCRIP, SYNM, SYNPO, SYNPO2, SYT1, SYTL2, SYTL4, SYTL5, SZRD1, TAC1, TACC1, TACR1, TAF9B, TAGLN, TAL1, TAMALIN, TANC1, TAX1BP3, TBCA, TBX15, TBX18, TBX2, TBX3, TCAF1, TCEAL1, TCEAL3, TCEAL4, TCEAL8, TCEAL9, TCF21, TCF7L1, TCF7L2, TEAD1, TEAD2, TEAD3, TEAD4, TEDDM1, TEK, TEX2, TFB1M, TFF3, TFPI, TGFB1I1, TGFB2, TGFBR2, TGFBR3, TGM2, THAP10, THBD, THBS1, THBS2, THBS3, THRA, THRB, THSD4, THSD7A, THY1, TIMP2, TIMP3, TIMP4, TINAGL1, TIPE3, TJP1, TLCD2, TLCD3A, TLE2, TLE6, TLN2, TM4SF1, TM4SF18, TM6SF1, TMC7, TMED7, TMEM117, TMEM126B, TMEM130, TMEM135, TMEM17, TMEM178A, TMEM200A, TMEM200B, TMEM233, TMEM237, TMEM43, TMEM44, TMEM45A, TMEM47, TMEM91, TMOD1, TMTC1, TMTC3, TMX1, TNC, TNFRSF10D, TNFRSF11B, TNNC2, TNNI3K, TNRC18, TNRC6A, TNS1, TNS2, TNXB, TP53AIP1, TP53INP2, TPM1, TPM2, TPM3, TPPP, TPPP3, TPSB2, TRA2B, TRIM23, TRIM37, TRIM54, TRIM7, TRIM9, TRIO, TRIP4, TRIP6, TRNP1, TRO, TRPC1, TRPC6, TSC22D1, TSPAN12, TSPAN18, TSPAN2, TSPAN9, TSPYL4, TTC28, TTC8, TTLL11, TTLL7, TUB, TUBB6, TUBG2, TUBGCP5, TUG1, TULP3, TWF1, TWIST1, TWSG1, TXNDC16, TYW3, UACA, UBE2Q2, UBE2V2, UBTD2, UFC1, UFSP2, UGGT2, UGP2, ULK2, UNC13B, UQCRB, USP31, USP9Y, UTP25, UTRN, VAMP3, VAMP7, VANGL1, VASH1, VASN, VCAN, VCL, VEGFA, VEGFC, VENTX, VGLL3, VGLL4, VIM, VIP, VIPR2, VLDLR, VPS13A, VPS37A, VSIG10, VTI1B, WASL, WDFY3, WDR17, WDR26, WDR35, WDR41, WDR47, WDR86, WFDC1, WHR1, WLS, WRN, WSB1, WSCD1, WSCD2, WTIP, WWTR1, XG, XPOT, XRN2, YAP1, YWHAG, ZBTB10, ZBTB16, ZBTB43, ZBTB47, ZBTB7C, ZC3H12C, ZCCHC14, ZDHHC1, ZEB1, ZEB2, ZFHX3, ZFP1, ZFP37, ZFYVE21, ZFYVE9, ZHX1, ZHX3, ZIC1, ZMPSTE24, ZMYND11, ZNF10, ZNF135, ZNF177, ZNF205, ZNF23, ZNF280D, ZNF30, ZNF331, ZNF385A, ZNF415, ZNF449, ZNF502, ZNF503, ZNF532, ZNF583, ZNF614, ZNF618, ZNF662, ZNF684, ZNF692, ZNF706, ZNF83, ZNHIT6, ZRANB1, ZSCAN31
